Paper: PMC10314346
Gene lists read by software from the paper's tables and supplementary files (Rummagene). Names were converted to human gene symbols, whatever the organism studied; row order is not kept.

Column: flgastro-2022-102296.pdf-1-Unnamed_2
Genes (5): HAMP, TFR2, HFE, HJV, FTH1
